Paper: PMC13658823
Source: Rummagene, which extracts columns of genes from supplementary tables. Genes are given as human symbols even where the study used another organism, and not in the table's order.

Column: v1.xml-Table_2-Gene_name
Genes (11): IGFBP5 IL6 IGFBP7 IGFBP6 GAPDH CXCL8 LARS1 IL1B CDKN2A MMP1 TIMP1
